Paper: PMC10863267 (part 2 of 4)
Gene lists read by software from the paper's tables and supplementary files (Rummagene). Names were converted to human gene symbols, whatever the organism studied; row order is not kept.

Column: 12864_2024_10083_MOESM1_ESM.pdf-234-TYW3
Genes (31): FRY MAGI2 NRBP2 C22orf39 LCP1 HIVEP2 RALY ELP4 SYNPO2 LRP3 VRK2 CD320 ELL2 CCDC71L ST8SIA5 TIMM21 PACC1 CDKN3 TRERF1 ZC3H12A OSTM1 WWOX ZUP1 PHC3 SLC25A46 CISD2 FRMD5 ACTG2 ASIC2 ZIC4 PIP5K1B

Column: 12864_2024_10083_MOESM1_ESM.pdf-235-SGCB
Genes (30): ROBO3 PTGES3L CCDC127 IER5 ACSS3 CACUL1 METTL25B PTGS1 DMAC2 PROCA1 SH3RF3 ELMOD3 TRMT10A F2RL3 MTHFS CEP55 ADCY7 RAB27A MAPK12 SLC37A1 PMP22 RBIS DLGAP3 DOK6 NSUN3 FANCF NAGA MTUS1 MTX3 PKIA

Column: 12864_2024_10083_MOESM1_ESM.pdf-236-FUCA2
Genes (26): HDAC11 EMP1 OLFM2 LRRC17 JPH1 WRNIP1 ACTN2 TMEM100 UTS2B PIBF1 RARRES1 E2F2 TTC13 RNF182 SHTN1 FGF10 EFHD1 SACK1H MARS2 HGH1 ANKRD40 PGAP1 CIAO3 THRA NMRAL1 PTPRJ

Column: 12864_2024_10083_MOESM1_ESM.pdf-237-COA3
Genes (28): RAD9B TRAPPC5 ZNF624 JMJD8 COMTD1 AKAP5 BCORL1 ZNF555 WNK4 INPP4B ATXN10 OLFM3 ADAT2 ALKBH8 B3GNT2 HSDL1 INO80E PCDH7 DPH3 PLEKHF2 CITED4 DLL4 ATP10A BET1 NEK3 SCRN2 ADARB1 ZNF653

Column: 12864_2024_10083_MOESM1_ESM.pdf-238-SPTSSA
Genes (27): AHDC1 HEXD RXYLT1 NUP42 HPRT1 SATB1 ABCC6 ABHD6 PAAF1 GPRIN1 CRIP1 XKR4 MTG2 CLIC2 STK11IP PFKM MSX2 EEPD1 PRAG1 PHACTR3 ABCD2 ZBTB49 CFAP119 MYBL1 UVRAG ARRDC2 CEP44

Column: 12864_2024_10083_MOESM1_ESM.pdf-239-TBC1D30
Genes (26): GRIK4 KIF24 CELF3 AVEN PIK3CD MUL1 GFER FOXD2 RABGGTB GKAP1 TPMT FBXL4 ALG1 TMEM147 OSBPL6 SSH3 ABCB6 CABP2 VEGFC CCDC171 ENHO SLC38A9 VEGFA TMC7 SMAD7 RAB3IP

Column: 12864_2024_10083_MOESM1_ESM.pdf-240-C3orf70
Genes (27): CETP SLC24A4 ENTPD7 ADAMTS15 DNAJC21 DPH2 EXD3 SLC10A7 SH3GLB2 ALG13 DNER VTI1A TYSND1 AMY1A SLC39A3 TRMU MIS12 FBXL12 CCDC18 ANKRD49 F8A3 MRS2 WDFY2 IL4R CHRNA4 COBLL1 POLR2K

Column: 12864_2024_10083_MOESM1_ESM.pdf-241-ARHGEF3
Genes (24): FLT1 ARV1 DAPP1 ZNF469 CBARP FASTKD5 METTL18 EMC8 FGGY TBX18 FSD2 FHOD1 BLOC1S6 SLC35A3 TRAPPC2L CRACD CYP46A1 COL23A1 LYSMD3 ZSWIM7 MYL3 NRG1 HSPB8 ELP5

Column: 12864_2024_10083_MOESM1_ESM.pdf-242-MBTPS2
Genes (27): TCIRG1 GATAD1 ENGASE EVPL THAP1 SCLT1 PDE4B ISOC1 VCF1 TMEM230 TMOD2 CREBL2 BRSK2 S100A11 COX18 GPSM1 CSF1 PGGT1B CREG2 HARS2 RAP1GAP NOS2 BORCS6 TGDS FAM167A CLCN4 GABARAPL2

Column: 12864_2024_10083_MOESM1_ESM.pdf-243-HSPA13
Genes (26): PMEPA1 TNNT1 CRISPLD2 HEXB RBM43 PRKCE OXNAD1 TTC7B CREB5 WDR7 TMEM250 PPM1F SNX21 STXBP3 GALNT13 STK36 SLC39A1 CENPP SLC66A1 STAM2 DYNC2I1 CXCR4 HBP1 LINGO1 AMER2 IGFBP5

Column: 12864_2024_10083_MOESM1_ESM.pdf-244-GPRC5B
Genes (28): XIAP LIPT1 USB1 DUSP23 NMRK1 RABGGTA PLK2 PRKCD C9orf85 SUPT3H BCL2 CENPU DYNC2I2 CMSS1 C1GALT1C1 GOLGA5 ADAMTS8 UNC79 FRMD8 PCDH15 GALC ZDHHC1 LPCAT2 SERTAD2 TRIM41 DUSP12 UBIAD1 NMI

Column: 12864_2024_10083_MOESM1_ESM.pdf-245-SPATA2
Genes (26): TTLL11 LRCH1 ASPA CLCN1 RNF208 SGSM1 MVB12A ARSJ AKR1E2 DNAJB9 KCTD18 CKS2 MAPK9 ACAD8 SYNJ2BP SULT4A1 FOXC1 ZBTB7A RMI2 PLEKHO2 CMTM8 SLC26A5 SYDE2 EOLA2 GALT HMOX1

Column: 12864_2024_10083_MOESM1_ESM.pdf-246-FAM35A
Genes (27): SP2 DUS4L MRPS24 STK10 P2RX5 NSMCE4A CEP41 DRAM2 DBNDD2 TMEM107 DNAJC6 BANP SLC30A6 FBLIM1 MRPS16 SURF1 GFRA1 KCNH6 WSCD1 CSTB CENPN SV2B WDR54 SYT7 NHSL2 UVSSA MBNL2

Column: 12864_2024_10083_MOESM1_ESM.pdf-247-ZNF518A
Genes (28): LMBRD1 CCSAP LRR1 CNR1 NSMCE1 TMEM60 MELTF LZTS3 ATP8B4 IGFBP7 SMIM11 PLEKHF1 PAOX ZDHHC18 TTC33 HINFP SLC4A4 ERO1A SP5 MYL12B HELZ2 SP8 TMEM132B CBX7 GALM KIAA1328 CASZ1 ARL6

Column: 12864_2024_10083_MOESM1_ESM.pdf-248-LOC100858941
Genes (25): NDUFAF5 ECEL1 TMEM120A AASS IKZF2 DHPS TOB1 RCAN1 PPIL3 KIRREL3 LMBRD2 BRINP1 OIP5 VCPKMT GNPDA2 TRMT10B TSPAN12 PCGF5 POF1B NOCT SLC18A3 ANGPT4 KLHL41 NSDHL ASB5

Column: 12864_2024_10083_MOESM1_ESM.pdf-249-ABHD10
Genes (26): HVCN1 HINT3 FASTKD3 ESAM FAABTP MOB2 FOXO1 SKIL DUSP16 HSD17B7 SGK1 CACNG5 RAD9A GPT2 TFB1M PPM1H FEM1C SLC2A14 ORAI1 HOOK1 ELMO1 TEX11 CDH7 ST6GALNAC6 AHR EPB41L4B

Column: 12864_2024_10083_MOESM1_ESM.pdf-250-COX5A
Genes (25): SNAPC3 SUMF2 ST6GALNAC5 GGT5 TXNDC15 MTCH1 GSTM2 WDR19 PXDC1 TBX1 TRAFD1 UQCR11 FARS2 EARS2 LHX9 MYD88 ARL6IP5 FOXF1 SFMBT2 HHIPL1 TBC1D8 ZNF438 PYM1 TP53RK GALK1

Column: 12864_2024_10083_MOESM1_ESM.pdf-251-N4BP2L2
Genes (28): SUMF1 RASGEF1B COQ3 RAP1A B3GNT9 MAP1LC3A MGMT TADA2B UXT COLGALT2 STARD4 TMEM86A TTC38 RASSF1 TMEM242 NUP210 PDGFC MB21D2 FHDC1 NUMBL UBXN2B PUS7L TFCP2L1 ARHGEF9 NUB1 CDK7 DNAJC15 ALKBH3

Column: 12864_2024_10083_MOESM1_ESM.pdf-252-ENOX1
Genes (28): CNTN4 ANKRD13B SLC25A30 TSPOAP1 PPL RETREG1 CDH1 MCAT DENND11 GDE1 FUT8 ADAMTSL1 DPH6 POP4 ARL9 EIF2AK2 DFFB PATJ GGPS1 MTCL3 VWA5B1 NUDT9 TNK2 SNX5 POLN DSTYK MPP3 PRKCB

Column: 12864_2024_10083_MOESM1_ESM.pdf-253-DTX2
Genes (30): VSTM4 PRKG2 ADGRG1 MICAL2 FBXO28 IFT46 EPN3 GPR176 SIRT7 SGSM3 LRRK2 OGFRL1 CERS1 GM2A FASTKD1 PKP2 ID4 KAZALD1 PDE1A MYO6 SHB PIEZO2 PGBD5 FRRS1 SLC25A22 ADAM22 MAB21L2 ELAPOR2 FAM184A PPP2R3B

Column: 12864_2024_10083_MOESM1_ESM.pdf-254-MEA1
Genes (27): TRAPPC6B PTPRM HOXA9 MIMS2 GANC MITF MED11 GDF10 GALK2 EHD2 KMT5A DPH5 PAQR8 LIN9 SLC35A1 PRNP SYTL4 GRAMD2B TEX264 KYAT1 ERCC8 PTX3 SLC66A3 TRIQK FOXD3 MYO1D ADCK2

Column: 12864_2024_10083_MOESM1_ESM.pdf-255-VWF
Genes (29): SIMC1 ZNF385C RIC3 SERHL2 PROZ MAP3K2 ELF1 ATG10 OSGIN2 CCDC93 SSNA1 UBALD1 EVC2 MMAB MTMR7 IKZF5 MRM3 SHQ1 INSIG1 TCHP DBNDD1 CACNA1D THSD7A OSER1 ITFG2 TAF4 QTMAN SCARF1 SLC47A1

Column: 12864_2024_10083_MOESM1_ESM.pdf-256-ARL8BL
Genes (27): SMYD4 MXD1 RASL11B ACP6 CABLES2 SMIM20 ITPRIPL2 SAYSD1 BBS12 PURA ZBTB34 CYB5R4 SARM1 ARHGAP40 KBTBD8 GTSF1L ECSCR ARL2BP DOLPP1 PPP2R3C GLT1D1 SS18L2 BMP5 GNMT TMEM41A PARS2 MED26

Column: 12864_2024_10083_MOESM1_ESM.pdf-257-CNTFR
Genes (28): COMT GUF1 RPS6KA5 RFTN1 RGS9 VWDE CD82 TBC1D19 EDIL3 NFIB NPHP3 CERS6 ZNF692 ACOT8 CMAS ZNF341 FZD9 SYNM DAGLB THBS2 RIMBP2 STOX1 IFT38 TMEM62 CNST ME3 MYF5 DYNC2LI1

Column: 12864_2024_10083_MOESM1_ESM.pdf-258-GOLPH3L
Genes (24): HYAL1 ZBTB43 ZNF277 EFCAB5 GRM3 TNFAIP6 FOXB1 CPE MEAK7 PIWIL1 GEMIN6 DOCK10 CELF6 ZFP92 GATA2 TRADD MYO1A TRIM23 DYNLL1 PRELID3A KATNA1 PYGO1 ITGB1BP1 MCAT

Column: 12864_2024_10083_MOESM1_ESM.pdf-259-MED19
Genes (23): PLEKHG5 CNIH4 GUCA2A PDCD7 CLGN DEF6 FIBIN PLPP2 SRXN1 SLC48A1 ACBD4 ZSWIM6 EYA2 FBXL17 RUFY2 RHPN2 PLTP TP63 ZGRF1 ZNF511 ZFAND2B LTK PLK3

Column: 12864_2024_10083_MOESM1_ESM.pdf-260-DNAJC30
Genes (24): ST3GAL4 LACTB2 CCNI2 ZBTB38 TBC1D8B EPB41L4A TMTC1 TNFRSF1A TMEM11 TM2D3 VHL NT5M NCOA7 P4HA2 COX19 EVA1B TSFM SNX30 LHPP CPAP GPKOW TUBE1 CBFA2T3 SARAF

Column: 12864_2024_10083_MOESM1_ESM.pdf-261-KIAA1324
Genes (28): SERPINI1 PHKG1 ARPC1B HACL2 EPS8L2 TTC14 SFR1 PPIL1 IRX6 DTWD1 EXTL2 SMAD6 CLN6 MED7 SLX4IP SLC36A1 RRP8 SLC67A2 SPR UBALD2 GPX7 SFMBT1 PTBP3 TRMT44 EAF2 HSD17B11 CFLAR LETM2

Column: 12864_2024_10083_MOESM1_ESM.pdf-262-EXOC6
Genes (29): GPR180 BTBD9 MTM1 RIDA BRIP1 OIT3 SLCO3A1 OPCML LRFN1 DBX1 GDF11 THNSL2 TSPO PPIC SGMS2 RAI2 SOX2 CAVIN2 DERA NCKAP5 CMC2 FAM110D C1R ANKRD27 ESRP2 NDOR1 TNNT3 NSUN4 CALCB

Column: 12864_2024_10083_MOESM1_ESM.pdf-263-MYLIP
Genes (28): CDH15 SH2B3 PDSS2 ISLR TEX9 PMM1 CUEDC2 CHN2 CCDC167 UBE2QL1 CELF5 PSMG4 TTC12 TERB1 RAB24 SDHAF4 SPTB MZT1 STAT2 GASK1A MECR CAMK2A OTUD3 PPM1M BCAR3 SPSB3 ZDHHC13 METTL5

Column: 12864_2024_10083_MOESM1_ESM.pdf-264-TMEM208
Genes (27): ATG14 TOPORS TST PALMD CCDC77 CREG1 TTC19 NIPSNAP1 CCDC149 ERBB3 EPHA7 PID1 FANCE MMP16 CTNS ALPK3 SNAI1 SLC8A1 CDKL5 NAGLU RBFA SAMD8 SAMD3 PLA2G4A OPTC NDUFA2 CARD19

Column: 12864_2024_10083_MOESM1_ESM.pdf-265-LOC107051642
Genes (30): TSPAN9 KLHL28 TM7SF3 MIMS1 EXOSC5 MYO7A APAF1 LPIN1 TSPO2 PLCB1 CSRP2 WDR53 PRKCZ CHCHD10 SGK3 EDNRA PTAR1 EIF2AK3 XIRP1 VIT FBXW9 PGAP3 GAREM1 DIP2C LMBR1L GRIN3B EDA CBR4 CHRNA1 CMC1

Column: 12864_2024_10083_MOESM1_ESM.pdf-266-LOC107054950
Genes (29): ALG2 CDC37L1 DENND3 SPATA2L CD34 RAPGEF3 RBKS NEU3 PTPRQ ZNRF2 RINT1 LAMA2 SENP2 UNC50 GXYLT2 BAG5 TMEM120B DCAF5 TMEM177 CPEB4 LAMTOR5 MTHFSD FGF13 SLC35E1 CPEB2 SUOX ZNF830 ADD2 R3HDM4

Column: 12864_2024_10083_MOESM1_ESM.pdf-267-MIF4GD
Genes (28): SLC49A4 SURF2 DOCK5 MRAS RFX5 FYCO1 MYOM3 CHST11 TPCN2 METTL24 SNAP47 CARF TIMM10 PLEKHB1 RFXANK MBIP PCYT1B ADAP1 SH2B2 FAIM MBD4 FAIM2 ST3GAL5 TMEM192 CPTP NCKAP5L RGS3 WSCD2

Column: 12864_2024_10083_MOESM1_ESM.pdf-268-RELL1
Genes (27): GGCX ATP10D CHRM4 TAF1A TLCD4 TNFRSF9 MAD2L2 FIGNL1 TTC31 LACTB LGALSL RAB22A CPED1 ANAPC10 SENP8 ADA VPS9D1 DNAJC5 RBFOX3 DNAAF6 WDR86 TRAF6 AXDND1 TXNRD2 P4HA3 UBE2B LONRF3

Column: 12864_2024_10083_MOESM1_ESM.pdf-269-ALG10
Genes (26): CYB561D2 ARFGEF3 RBFOX1 RGN MAP3K13 SLC25A32 DYNC1I1 ARHGAP24 TPK1 SIRT5 NKX6-2 SLC25A44 OFD1 HAX1 TBCEL METTL22 RASGRP1 GADD45A FABP5 SLC25A38 CLDN5 BPNT1 ISCA2 ABCC8 LRRCC1 KIAA1210

Column: 12864_2024_10083_MOESM1_ESM.pdf-270-DHX35
Genes (27): UBAP2 ZC3H10 CDC42EP3 CHST15 TDRP GPM6A SUSD5 ZC3H12C FAM78B NFIL3 SLC16A2 SLC35A5 TRAF4 ENTPD4 OLIG2 UQCC3 DZIP1 TTC39C ERI2 NOM1 PCYOX1 CSPP1 AR HIGD2A UBXN2A BAIAP2 USP40

Column: 12864_2024_10083_MOESM1_ESM.pdf-271-TTC8
Genes (28): COL25A1 KPNA5 GULP1 FAM120B MOCS3 TMEM200B PANK4 BSN SESN2 FAAH SNX25 YRDC MITD1 MXD4 KTI12 DMXL2 TMEM204 PM20D2 CCDC51 RXRA UPRT ADAMTS18 ESCO1 DGKQ MSRB1 ACTR5 ARMC7 ABTB2

Column: 12864_2024_10083_MOESM1_ESM.pdf-272-CNP
Genes (26): TPGS2 USP2 PARP12 INTS12 FRA10AC1 KIF27 SMYD2 RTN4IP1 MND1 SIRAL1 TOR2A TMEM101 CETN3 MRPL42 CCDC137 PPP1R17 MYL10 MOB3B IRF8 SGTB TRAK2 SHPRH PSD FAM181B TLX2 BAG4

Column: 12864_2024_10083_MOESM1_ESM.pdf-273-COL9A1
Genes (26): CANT1 SLC17A5 APTX HEPH ECHDC2 TAF10 FAM117A REPS2 PCDH8 STX5 MYO1E CCN1 TTLL1 GRAMD1C HAPLN3 GRIP2 HTR3A RNF207 UBE2Z SGSM2 NDUFAF7 UBOX5 PDE8A ABHD12B ATP2A3 OMA1

Column: 12864_2024_10083_MOESM1_ESM.pdf-274-PRR5
Genes (30): CCND3 NTPCR CSAD ZNG1A ALAD SC5D MPV17 SLC25A42 VWA5B2 TNNC2 TMEM170A HS6ST2 ABRAXAS2 TCF7 SYDE1 TAF1B RMP64 RNF121 GTPBP8 SWT1 NARS2 NEURL1B GSTCD YPEL2 BRAT1 LPAR2 PTER NDUFS6 GAS2L3 COX11

Column: 12864_2024_10083_MOESM1_ESM.pdf-275-SHC2
Genes (29): NABP2 RUSC2 MRPL49 ZCCHC9 SNTA1 ZDHHC15 H6PD ANGPTL2 TMEM170B TMEM26 SPSB1 RPP30 CTC1 FGR LDLRAD4 ASB7 SOX3 SARDH POLQ PUSL1 CRPPA ACHE SYT9 MED4 LRRN4 RERGL FZD8 ORMDL2 DONSON

Column: 12864_2024_10083_MOESM1_ESM.pdf-276-ZBED1
Genes (25): ENTREP2 MRPL43 RNF113A G6PD PECR F2R SLC35B3 GRK5 SNN KYAT3 ATP8A2 RPUSD4 HSD11B1L TOX3 BEND7 PRSS35 HACD1 IDUA ARID3C RAD17 EHD4 MED21 CRIP2 EMP2 LRRC41

Column: 12864_2024_10083_MOESM1_ESM.pdf-277-CAB39L
Genes (26): SLC61A1 TAB1 DRC4 MINDY4 DUSP4 TGFBR2 KLHL3 CAMLG NFX1 TBC1D20 COMMD9 SCLY DCP1B WRAP73 RIMS1 OTOR NAA38 EEF1AKMT1 EPHX2 LYSMD2 FSTL4 ST3GAL1 TTC7A PPP1R12B CIAO2A BMPER

Column: 12864_2024_10083_MOESM1_ESM.pdf-278-RWDD4
Genes (28): MATCAP2 EFCAB14 NDUFA7 TRIP4 HMGCL MIER3 ZNF148 TEX2 AGMAT GAS2L1 TIMM9 BCHE SDCCAG8 PKN3 NACAD VMP1 FBH1 FNIP1 EDEM1 RAD51AP1 LRATD2 TM4SF18 TMSB4Y ASMTL SIVA1 APBA1 NECAP2 DNAJC25

Column: 12864_2024_10083_MOESM1_ESM.pdf-279-CCNY
Genes (22): CEP63 INTU KLF7 PRMT8 ELMOD1 PKIG GLMN DDX55 CRIM1 TSEN2 ALG5 PACS2 MIX23 DENND1B PLPPR3 KLHL4 MYCBPAP ABHD17B LGALS8 ENSA GPRC5C CIB1

Column: 12864_2024_10083_MOESM1_ESM.pdf-280-CTDNEP1
Genes (27): FUCA1 CEP95 POLR1F IFT81 DOCK4 AVL9 TEK CASKIN1 CEP83 SERPING1 ZBTB48 HEMK1 DBT GUCD1 NMRK2 DNAAF5 EPHA2 NRXN1 ITGA2 KLHL29 NUBPL MMS22L ACBD5 AMOTL1 BOLA3 RHBDF1 POC1A

Column: 12864_2024_10083_MOESM1_ESM.pdf-281-KIAA0556
Genes (25): PIN4 CSMD2 GYG1 BICD1 PHF2 CHCHD1 DDX28 CFAP97 NPRL2 ITPRID2 SNX24 SLC22A23 TGFB1 TRAF3 PRKAR2B CTSO CPLX2 CDK2AP1 PLA2G10 ITPRIP GFOD1 PFKFB2 ZNF853 OSGEPL1 L2HGDH

Column: 12864_2024_10083_MOESM1_ESM.pdf-282-DNAH17
Genes (31): HSF1 CHGA MTRF1 STRIP2 DDHD2 ALG6 ELOF1 BCS1L UNC119 ALX1 DAZAP2 PDCD2L CABLES1 SLC35A4 RFNG CEP162 GALNT16 NPRL3 NAA60 MGAT1 CEP112 RD3 MSX1 AMT STK39 BRI3 GPR137C KATNAL1 DCXR ATP6V1H SORBS2

Column: 12864_2024_10083_MOESM1_ESM.pdf-283-PAM16
Genes (26): SRCIN1 TMEM144 HAGHL CTIF ZCCHC10 CLK3 DNAJC12 ALKBH1 SYNPR MED18 NRSN1 STMN3 CDK10 FAM217B PLCB4 COX15 RGP1 IPO4 TIRAP ENDOG BNC2 GADD45GIP1 TRMU APRT PLA2G7 CHORDC1

Column: 12864_2024_10083_MOESM1_ESM.pdf-284-USP21
Genes (27): ATPAF2 NAT9 ACSS1 RASSF2 RIPOR3 ATP9B TANK C2CD3 TAMM41 TMEM64 METTL2A IFT57 SMPD1 DBX2 EDNRB USP49 RAB7A TMEM135 ITPKA HAND2 MAPK8IP1 BCL11A DOCK11 MMUT TGFBR3 PMVK PARP4

Column: 12864_2024_10083_MOESM1_ESM.pdf-285-TRDMT1
Genes (30): POLR1D TMEM223 DCAF4 SLC16A14 TRAPPC12 MAX GAP43 EEF2K HACL1 NUAK2 RPP40 SLC25A33 PCOLCE ZDHHC16 ENTPD6 AEBP1 NPNT HAUS1 MYL1 ASIC1 ASB3 PPP1R26 TMEM108 DENND4C RPGRIP1L VTI1B CCDC9 CLOCK HELB ARPC4-TTLL3

Column: 12864_2024_10083_MOESM1_ESM.pdf-286-KLF11
Genes (30): PIGF UFC1 GID4 ESCO2 BLZF1 GINS1 SLC75A1 ARHGAP10 RERG SCAPER GDAP1L1 MCM9 NFKB2 MICOS13 ETV6 PNPLA6 SLC25A37 PNPO PORCN PDXP WBP1L ISM2 TAF4B TMEM18 CYP26A1 ACAA1 COMMD8 MPV17L2 PIF1 PM20D1

Column: 12864_2024_10083_MOESM1_ESM.pdf-287-CREBZF
Genes (25): NR2C1 PEX1 TKFC BFAR TIPARP PAK1 IL17RC SNAPC1 GDF3 ING5 ASB8 APC2 CGNL1 ARFRP1 PLA2G6 ARRDC4 GALNT3 MTMR12 TMEM97 TRMT5 SLC9D1 GFRA2 TMEM266 MEOX1 ZFYVE21

Column: 12864_2024_10083_MOESM1_ESM.pdf-288-FILIP1
Genes (25): TUBAL3 HGF IFNGR2 SFXN1 ZCCHC7 PHKA2 UROD SNX8 RFLNA FILIP1L RTN1 PBXIP1 CHGB LIPG IQSEC3 TLCD3A LDAF1 DOP1A DUS2 FAXC GCC1 POC5 MRPS12 HSD17B2 YIPF1

Column: 12864_2024_10083_MOESM1_ESM.pdf-289-MAP3K21
Genes (27): YARS2 CHMP1A ABCB10 LARP1B BAG1 STC2 NAALADL2 TBX15 TMEM38B EXOSC1 DIAPH3 SIM1 GPHRB THSD7B EFR3B BBOX1 SEMA3G MCCC1 SHMT1 CBY1 STK11 GPR63 CEP57 PTPRB TRIM9 ATP6V0E1 FNTA

Column: 12864_2024_10083_MOESM1_ESM.pdf-290-PLXDC2
Genes (25): CACNA1H CEP68 EVC NRCAM TTLL4 HAUS3 TGFBRAP1 NECAB3 ZNF142 MRPL50 EZR RMI1 PIGU TMEM229B CYP7B1 L3MBTL4 PHF21B TRIT1 CACNA2D1 ARPC5L RGS14 PALB2 GRIP1 ATL1 SDHAF2

Column: 12864_2024_10083_MOESM1_ESM.pdf-291-ZBTB41
Genes (31): TIMP3 C11orf24 RPUSD3 DIS3L KATNB1 PI4K2A GRK6 LY75 KCTD1 UEVLD SMC1A HDHD2 RBM38 POMT1 FKBP14 ABTB3 ZNF800 KLF3 WASHC1 LRRC42 DCAF8 NSUN5 MAP3K14 PANX1 PUS10 DPY30 ANKH ATP6V1C1 DVL1 ERCC5 DDHD1

Column: 12864_2024_10083_MOESM1_ESM.pdf-292-NDUFAF4
Genes (31): ZNF276 AGBL4 DALRD3 SAMTOR PIK3CA SCMH1 STX17 RNF138 ULK3 NR3C2 PTPRD GTF3C3 RCBTB2 CYTL1 TMEM150C TMEM203 MRPS10 DNAJC19 BLOC1S2 TMA16 TFAP2A UXS1 SLC25A16 BBS2 STARD3NL TPRKB UGCG JKAMP MAFF TUSC2 XPNPEP3

Column: 12864_2024_10083_MOESM1_ESM.pdf-293-DPP10
Genes (31): THUMPD2 RAB11FIP5 GTPBP2 POP5 MTR SLC68A1 NRBF2 TMEM67 TFE3 SAMD12 TMEM126A HEMK2 STIL ZNF302 COL7A1 PIGH PEX26 REXO4 IFNAR1 UIMC1 ADAMTS12 KCTD6 KCNH5 BCAS3 SLC16A10 VMA12 INAFM2 TRAF3IP2 RAB3A TBC1D23 NADSYN1

Column: 12864_2024_10083_MOESM1_ESM.pdf-294-DUSP8
Genes (28): NFKB1 CRAMP1 SCYL1 PLEKHH1 ADAM23 MTHFD2 ACOT13 YKT6 GDPD4 HLF STK16 PWWP2B COL27A1 BBS9 RBM42 HPCAL1 COL16A1 MPHOSPH8 TICAM1 MAVS CYP26B1 TNNC1 TXNL4A SLC16A9 ISL1 MRPL30 KLF6 CR1L

Column: 12864_2024_10083_MOESM1_ESM.pdf-295-MIB2
Genes (28): MPC2 ADSS1 LMX1B PLEKHM3 TBX5 CAP2 NUDT7 PKD1 VPS18 ALG3 RRAGD ADCY5 HPSE2 CASP8 FBXO39 CA5A FAM110A PNPLA2 ITGAD GPAT3 ZIC3 MFHAS1 TLL1 ABCC9 GSTA2 TBK1 CEP97 RNF114

Column: 12864_2024_10083_MOESM1_ESM.pdf-296-SMYD5
Genes (30): COX20 PGM1 VPS13A TBCE POLR3H PACSIN3 JMJD6 ZNF367 KLHL18 BCL10 COL6A1 RABEPK NAIF1 KCNG1 PLPPR1 EPS8 PEX13 THAP11 EEF1A2 KLHL35 SLC39A11 THSD1 CADPS PEX10 PCTP NDUFA1 MPST PPDPF MRPL41 TMEM220

Column: 12864_2024_10083_MOESM1_ESM.pdf-297-ARID5B
Genes (30): VAMP4 ANKRD26 SCPEP1 PDZRN4 HAND1 GSAP ATXN7L1 ANO1 SYS1 COL22A1 FREM3 AFTPH PDGFD CAPN7 PHF13 WDR6 PDP1 TMEM74 ERCC4 PASK FST CAPRIN2 CRYBG3 DHRS7B DOK4 ASAH1 AUH SLC35D4 YDJC TMEM121

Column: 12864_2024_10083_MOESM1_ESM.pdf-298-PPCS
Genes (27): HASPIN VTN SPEG DCP2 ATXN7 ANAPC11 CACNA1C REEP4 SPG21 ADAMTS6 PRKD1 RFFL UMAD1 FAM171A2 FDX1 DPCD GTF2H2 CCDC47 DBF4B SIDT2 ECHDC3 ACAN PLPP4 DDX59 SLC4A1 EOGT TRMT61B

Column: 12864_2024_10083_MOESM1_ESM.pdf-299-TAF9
Genes (24): KIZ PITPNM2 MANEA INO80B FPGT SPTLC2 FOXRED1 FKTN METTL6 TUBGCP6 GABPB2 CENPO CERT1 CDC34 STAMBP MICU3 KLHL27 LMTK1 PARP6 MAP3K9 SNAPIN ZNF704 LSM8 FAM174A

Column: 12864_2024_10083_MOESM1_ESM.pdf-300-PJA2
Genes (30): SSH2 CHTF8 MED27 CMTR2 TMEM167B COX10 ABRACL CDIP1 MEX3D GUCY1B1 TMEM200C STK38L MAFB TMBIM4 ANGPTL1 PGM5 NPDC1 RPAP2 KCNAB1 TADA2A GNB5 CCDC174 RELA MTRR ATG2B TRAPPC4 SPRYD7 TMEM138 FBXO30 PGAP2

Column: 12864_2024_10083_MOESM1_ESM.pdf-301-LOC112532888
Genes (30): UCK2 SDHAF1 METTL27 HAS2 GRM4 RCC1L LRRC1 MCPH1 IGHMBP2 BBS5 VPS39 WFS1 ARHGEF39 GPALPP1 KPTN SFXN4 MYC ANO8 SLC1A3 SRPX MEF2D TRUB1 NDEL1 TMOD1 PDXDC1 SERINC5 TMEM68 FBXL2 COL13A1 CCDC186

Column: 12864_2024_10083_MOESM1_ESM.pdf-302-TMEM98
Genes (31): JAK2 TIAM2 CBFA2T2 TFEB ACAD11 SLC4A2 ISCA1 EXOC6B NSG2 FBXW8 COMMD1 FOXO6 IFT88 RNF150 CYB5R2 WDSUB1 ERMP1 FAN1 ZNF76 GAS2 SLC20A2 STAB2 MTFMT NR3C1 DOCK9 ECI2 CDR2L HPS4 AIP SNX11 OARD1

Column: 12864_2024_10083_MOESM1_ESM.pdf-303-MLLT6
Genes (29): ADPRH SNX33 CARHSP1 COQ9 RIPK1 S1PR1 MRPS11 ITPR1 BMP4 PRORP TTI1 HIBADH CTTNBP2 TMEM255A FBXO46 MAN1A1 HSCB ZFYVE26 ZIC2 POFUT4 LYRM1 PRR11 SLC24A3 CCDC141 NDUFA6 RAD52 LRSAM1 LMF1 LIFR

Column: 12864_2024_10083_MOESM1_ESM.pdf-304-SYNJ1
Genes (27): MAP3K20 APBA3 SLC43A3 SLC6A9 RBL2 YAF2 CPNE3 ATPSCKMT GATC AK1 CUL4A CORO7 CDKAL1 HOXC5 RUNDC3B SORCS1 RBMS2 OSBP2 PC PHF5A DNAJC18 ACOX1 MAP7D2 LRP8 FBXO21 ATF6 STMN2

Column: 12864_2024_10083_MOESM1_ESM.pdf-305-NPAT
Genes (29): ATP8A1 CRYZL1 MAN2B2 CLK2 MYO18B CCDC102A PHTF2 CCNE2 COQ5 LHX1 AFAP1L1 GDAP2 EGFL7 PTRH2 HOXD8 AK4 TCP11L2 KIF3C CEPT1 FLAD1 PPP6R2 TIMCC NIT2 FGFR1OP2 MAP2K3 MCF2 STARD3 MCM8 OSTF1

Column: 12864_2024_10083_MOESM1_ESM.pdf-306-TACC1
Genes (25): TTF1 B4GALNT3 ZCRB1 KCNK1 HAUS2 CLP1 TCEANC2 ACP2 DNAJC17 C1orf226 STXBP5 FANCA MMRN2 SHE HSPB1 MICU1 CLVS1 N4BP1 GABRA3 MCF2L ING3 UBAC2 CWC25 MIEN1 USP32

Column: 12864_2024_10083_MOESM1_ESM.pdf-307-IL1RAP
Genes (28): NAGPA TMEM175 NDUFV3 RIMS4 PCBD1 MAST3 ATP6V0B RNPEP BMAL1 GLUL PLPBP WDR89 IER3IP1 FBXO34 NSMF KATNBL1 SEC22C LIMS1 IL12RB2 AFAP1 RECQL ROR2 NBN ARHGAP22 MOSPD2 SHH TAPT1 SPECC1

Column: 12864_2024_10083_MOESM1_ESM.pdf-308-TDP2
Genes (26): ADAMTS14 GPR155 ARL13B FBXW4 SNRNP25 THNSL1 POT1 DAB2 MRPS18A SORL1 DDB2 E2F6 COA7 CGAS CCDC90B SCAMP3 SPIRE1 PCSK7 GMEB2 B4GALT4 PRRX2 BBS4 TMEM181 BICRAL E2F5 VSIG10L

Column: 12864_2024_10083_MOESM1_ESM.pdf-309-ROGDI
Genes (30): MERTK KANK3 SNX19 FBXO5 PTCHD1 OPTN SH3D19 ST14 LANCL3 LAMA4 PEDS1 DERL2 PDP2 WDR35 GAS7 ZNF703 AEBP2 PPOX ADISSP CRBN LZTFL1 TM2D2 ZHX1 CEP120 HIF3A ANGEL2 LRP2 EEFSEC OSBPL10 GK

Column: 12864_2024_10083_MOESM1_ESM.pdf-310-ATF7
Genes (26): SMIM10L1 WWTR1 ECH1 FZD10 CRAT PGRMC2 ELP2 B4GALT6 DCUN1D4 NT5DC1 LIMK1 CHEK2 NEK7 TBCCD1 CNOT4 IFNGR1 MRPL14 TMEM186 IFT74 LSM6 STON1 EED ORC5 TMCC2 SLC7A6 ARL14EP

Column: 12864_2024_10083_MOESM1_ESM.pdf-311-ASXL2
Genes (29): TTPAL VWA8 SFI1 WIPF1 GNPTG CHD5 LHFPL6 STK3 RECQL5 PRKX PAX6 TECPR2 TBPL1 MCUR1 NHLRC3 DDX25 CCNE1 BAHD1 DQX1 CWF19L2 FECH DARS2 TIMP2 PTPRO COG8 PITPNM1 MAN2C1 TANGO2 SSTR2

Column: 12864_2024_10083_MOESM1_ESM.pdf-312-B3GALT6
Genes (29): RMND1 PXK IFFO1 TTC36 ATG12 FKBP7 SMURF1 LRRC28 PLEKHM1 MASTL OGFOD3 RARRES2 PCNX4 PBX4 PAQR9 KCNK5 SKIDA1 SOBP BROX SERINC3 EIPR1 MRPS14 MAPRE3 A2ML1 DPM2 AFAP1L2 POLL HPS6 MRPL58

Column: 12864_2024_10083_MOESM1_ESM.pdf-313-PIAS4
Genes (29): SPRY1 CHPF2 ACVR2B ZFAND4 NBEAL1 MRPL34 SYAP1 DYNC2H1 RNF7 SEMA3D COG5 CEP290 TFB2M GRK4 NUDT14 MPHOSPH9 QTRT1 RNF215 ATMIN HACE1 ANGPTL4 MED28 MTHFR FRMD4B CDK18 SLC38A12 ATRAID WDR37 PCDH10

Column: 12864_2024_10083_MOESM1_ESM.pdf-314-ATP23
Genes (27): DACH1 GFM2 CYTH1 CUL9 SLC4A3 GMEB1 BCKDHB TMEM245 SCAMP1 PPP3CC RHBDF2 CCSER2 FXYD6 CDC14B RALGPS1 RPP25L PCDH11X MRPL53 POLR3F GTF3C5 STX8 CCDC39 L3MBTL1 SLIRP AKAP13 PSRC1 TTBK2

Column: 12864_2024_10083_MOESM1_ESM.pdf-315-RAB4A
Genes (29): CHD1L EPG5 MINDY3 RNF139 ARHGEF1 HS6ST1 RNF115 CCDC28A THAP12 ZNF410 ADORA2A SOX21 GPATCH11 GEMIN8 NEXN MMP24 PANK2 ATPAF1 MIGA2 MDFI TMEM128 FAM114A2 SEMA4D ZHX3 CARS2 DIMT1 GARRE1 ADAMTS17 ALDH5A1

Column: 12864_2024_10083_MOESM1_ESM.pdf-316-RTCA
Genes (29): NDUFAF6 FBXL3 CCZ1 POLE4 BCKDHA PSMD10 NKAIN1 EMX2 SEMA6B NKAP FAM234B UBE2T GALNT17 POU3F3 PCNX2 KBTBD4 PRMT7 AARS2 SGCG CTTNBP2NL ELL CRTAP SDF2 MRPL47 RAB9B CMKLR2 SLC16A3 MEOX2 FANCG

Column: 12864_2024_10083_MOESM1_ESM.pdf-317-KREMEN1
Genes (31): TATDN1 MTG1 MON1A STK24 BBS7 RAB9A ZNF513 NANP HIPK3 WIPF2 LCMT1 EMB PRR5L SORD CAMK1 PDRG1 FLOT1 ZNHIT3 DDX11 ADAMTS7 RABIF ZBTB35 SNUPN RILPL2 PPP1R21 POLG ATOX1 SH3PXD2A SDHB ZNF143 SEL1L3

Column: 12864_2024_10083_MOESM1_ESM.pdf-318-OLFML2B
Genes (28): XYLT2 TFAP2B ERRFI1 ABHD17C CEP135 MFSD6 MAMLD1 CACNA1G MLH1 EXOSC8 ECSIT RABL3 TRIM32 TENT2 CDC6 MRPS28 FAM151B EDEM2 PMS1 TMX2 OTUD5 SLC9A6 SIRT3 TRIR PRR7 ZNF236 PELO PNKD

Column: 12864_2024_10083_MOESM1_ESM.pdf-319-LOC107052085
Genes (29): CDK5RAP3 RNF144A ITGB3BP TUBGCP5 TRIM13 CD93 IVD RTTN AARSD1 PSMG2 INPP5F CPNE2 MNT NDRG1 MOGS MSTO1 AKTIP RBBP7 DYRK1A BORCS5 ADCY3 LCORL SLC12A7 CTSZ SOCS6 PRKAA1 COG2 SGCE DRAXIN

Column: 12864_2024_10083_MOESM1_ESM.pdf-320-CCDC66
Genes (31): RDM1 STN1 RNFT1 MYNN PRR14L BLTP3B SNTB1 PREB OTUD7B WRN ASAP2 DCBLD1 GCC2 ATG4C MAFK BNIP3 ARMC1 PCMTD2 DDT PDZD8 POLH CAND2 BUD23 INPP5B ZNF839 TMEM231 TMCO6 DEPDC5 SPATA6 GNG10 MXI1

Column: 12864_2024_10083_MOESM1_ESM.pdf-321-LAMTOR3
Genes (29): KCNAB2 GLYCTK PRDM15 ADAT1 TRIM62 ZNF407 TMEM38A GSTK1 HEXA LMLN P3H2 COQ6 CSGALNACT2 AGBL5 SMIM12 ANKMY2 NEMP1 EXOC8 NATD1 ELOVL1 CDYL ALPL COPS9 LRP5 RPS19BP1 LDAH ITGB3 AMDHD2 ZMAT3

Column: 12864_2024_10083_MOESM1_ESM.pdf-322-GINS4
Genes (29): GGNBP2 ANKS3 KIAA0930 NMD3 ANKZF1 LYST TXN2 NAXE EFNA2 DFFA E2F3 BCL7B RDH12 NFYB WHAMM SLC25A24 SLC25A25 WWP1 TMEM50B MSH3 PTPN9 HPS3 CNOT6L RNFT2 PDSS1 ZBTB21 TCF15 PCBP2 LARGE1

Column: 12864_2024_10083_MOESM1_ESM.pdf-323-MUTYH
Genes (30): CARMIL3 FBXL14 IL17RA HOXB2 PGM3 EAPP MMD2 CCDC14 PEMT SFXN5 FAM3C TELO2 FER TMEM63C RNASET2 PDE12 FAM169A NBL1 ORC3 DYM B3GALNT2 MRPL21 VPS50 EME1 SPRTN SLC25A51 FAM204A UFSP2 CEP43 ZHX2

Column: 12864_2024_10083_MOESM1_ESM.pdf-324-TADA1
Genes (29): SLC35B2 ASNSD1 SHCBP1 SETD1B TULP3 GNPNAT1 UBE2A VSIG10 ALDH4A1 GNB1L RASSF7 KIF26B NFU1 MRRF SNAP29 NETO2 G6PC3 ALKBH5 ZNF687 ACSBG2 PRPF38A GCLC TAF6L ITSN2 CRYZ ARSA CCDC97 RREB1 ADAMTS19

Column: 12864_2024_10083_MOESM1_ESM.pdf-325-CSPG5
Genes (28): FURIN MFF KCNN1 KDELR3 VAT1L N4BP3 KCNT1 ARPP21 HOXA1 EEIG1 EXOSC7 CADM3 KIF14 IKBKB TBC1D4 ARF5 BMAL2 THAP7 TIMM13 EGFLAM KSR1 PLEKHA6 FCHSD2 LETM1 EXOC3 ITPA KLHL5 PIGA

Column: 12864_2024_10083_MOESM1_ESM.pdf-326-NELFE
Genes (29): PER3 WDCP LOXL3 MYO19 AGGF1 PTGR2 RWDD3 ARHGEF16 EPC2 GFUS SLC35H1 CENPW ULK1 RBBP8 SLC4A1AP NPPC USP30 ARFIP1 THYN1 NDRG4 CLCN5 TCP11L1 LIMCH1 ARK2C RARS2 DMTF1 GAB1 USP43 POLB

Column: 12864_2024_10083_MOESM1_ESM.pdf-327-S1PR2
Genes (27): CAPN1 MRPL39 ZC3HC1 RPS6KB2 NUBP1 RRP7A BBX DSE KIAA1191 ASCC1 SLC18B1 NADK PDE6D ANKRD6 LAMTOR2 WNT11 AACS COG1 UBE2G2 FAM53B SENP7 CACNB1 SNRK TMEM183A MRPL16 AXIN2 MAP9

Column: 12864_2024_10083_MOESM1_ESM.pdf-328-LOC107053944
Genes (29): CYLD CEP104 PNPLA8 POLR3A UAP1L1 MEF2C ZYG11B CIBAR1 FAM162A PRRG1 DTNBP1 AGK YPEL5 AFG2A TSPAN14 RAPGEF5 CENPL PEX3 ACVR1B HEBP1 UBL7 PDZD2 APIP SARS2 MAPT TCF7L2 WASF3 DDX52 RAB33B

Column: 12864_2024_10083_MOESM1_ESM.pdf-329-FAM13A
Genes (29): VPS54 CASP8AP2 TRIM8 HIP1R KLHL24 RNF146 KLF10 THAP4 FBXO38 IFNAR2 PIGG FKBP5 RNF152 FGD6 FBXO33 FAM177A1 TMED7 ZCCHC17 CCDC177 BRAP LPAR4 MRPL32 EGFR TAF8 SIK3 YIPF4 RAD54B ITGA9 TSHZ3

Column: 12864_2024_10083_MOESM1_ESM.pdf-330-LOC112533383
Genes (27): CENPS PRRG3 RBX1 TXNDC11 FDXR IFT56 PRKD3 NSRP1 MNAT1 ACTR3B GTF3A EML1 FNDC10 EYA1 TOB2 IFFO2 RP2 ANXA1 UBA7 NMT2 PROM1 ABCC10 GALNT4 SLC40A1 ATG7 SPOUT1 ZNF319

Column: 12864_2024_10083_MOESM1_ESM.pdf-331-CBLB
Genes (27): NFXL1 AKAP10 BARD1 NOL12 SYNGR2 ABLIM1 KIAA0408 SAXO6 PIP4K2A RNASEH1 SELENOK ELOVL6 WDR74 TMEM119 CCDC117 SMDT1 ATF2 SNIP1 UNKL SYNGR3 MINDY2 SEPSECS MYO5C SETMAR PINX1 HYKK ICE2

Column: 12864_2024_10083_MOESM1_ESM.pdf-332-APMAP
Genes (28): EAF1 CTHRC1 RBM24 DENND10 SSH1 NPHP4 APBB1 FBXL20 CEP85L TRAF2 TBL2 MRPS2 OXR1 LMCD1 RILPL1 EPHA5 MRPL33 PPARD KIF13B HECTD3 UBE2E2 BNIP2 MAPDA KIAA1549L POC1B SH2D3C ING1 NAF1

Column: 12864_2024_10083_MOESM1_ESM.pdf-333-LOC107050995
Genes (29): ADCYAP1R1 SLC30A9 SLC39A13 SRI RBPJ SPTY2D1 ARMC8 CHMP1B SLC25A10 CCPG1 EFL1 NKAIN4 FAM222B TRMT11 SLX9 MGAT3 GRK3 ZNF618 VPS13C POU3F2 PRDM4 ANKIB1 PTPN4 ACSL6 NUBP2 TNFRSF21 RAB31 SAP30 CRLS1

Column: 12864_2024_10083_MOESM1_ESM.pdf-334-GDPD5
Genes (30): FAAP24 WASHC3 AP4B1 POLR2I ABCD4 ZDHHC5 DELE1 ROMO1 GID8 STAB1 CNEP1R1 LATS2 TBC1D7 ITPKB CHCHD4 SBNO2 EZH1 FBXL7 DENND6B IBA57 VPS53 ERG LIAS EMILIN3 DCAF6 AP3S2 COMMD4 EMC3 LPGAT1 SLC30A7

Column: 12864_2024_10083_MOESM1_ESM.pdf-335-MRPL27
Genes (30): NIPA2 POGLUT3 ZNRF1 MRNIP NFE2L2 OSBPL2 ALDH1L2 TAGLN3 PGP BTBD8 P3H3 FGD5 RUSC1 ORC2 MED9 TMBIM1 TARBP2 SAMHD1 ATG5 PGM2 MRPS27 DCLK1 DTNB PRPF18 MGME1 WTIP TMEM14C EXOC1 EXOC3L1 SELENOI

Column: 12864_2024_10083_MOESM1_ESM.pdf-336-PLEKHG3
Genes (28): PPIF STXBP1 ZNF592 ATG3 ABAT IMPA2 RSRC1 NPHP1 PLA2R1 GAB2 CPSF7 SNAPC5 QPCTL RETSAT CHPT1 BAMBI SPATS2 SEMA7A EEF1G EMC7 BEND4 MSMO1 ZDHHC14 LLPH MOB3A DEPDC1 NIPA1 DYNLT1

Column: 12864_2024_10083_MOESM1_ESM.pdf-337-TMC6
Genes (29): CALCOCO2 TAF11 METTL16 DEPDC1B TMEM167A DOK5 MRPS21 HES4 POP1 PLAGL1 ZMYND19 VRK3 SLC33A1 STIM1 DAPK1 PDE3B PCYOX1L MOSPD1 GMCL1 PPT1 COA5 SUV39H1 PLAG1 DCTN6 RNF168 MTERF3 HES6 ZMAT5 USP45

Column: 12864_2024_10083_MOESM1_ESM.pdf-338-RNPC3
Genes (31): KLHL20 DNAL4 SEC24D AP3B2 VPS45 FGFR4 ASAP3 USP25 GNAL PELP1 TSEN54 CPXM1 ZC3H4 RFT1 CFAP36 STX1A VAMP3 RIOK3 GSTO1 ELP3 RFWD3 REEP5 MEPCE XRCC3 TTC1 SPSB4 PDCD5 TAF13 CENPC GATA5 TSTD2

Column: 12864_2024_10083_MOESM1_ESM.pdf-339-TGIF1
Genes (29): RAB11FIP1 ITGAV APH1A NEXMIF USE1 TBC1D25 KANSL1L FAM20B CCDC134 SRSF4 TRPS1 HUS1 FZD6 MAPKAP1 SLC60A2 GPATCH2 TAGLN PDE10A STRADB NRDE2 CERS4 MYH11 NDUFB6 CNNM4 COG3 GLRX2 ATG4A DKK3 PCGF6

Column: 12864_2024_10083_MOESM1_ESM.pdf-340-LOC101750701
Genes (29): E4F1 SNRPA1 MTMR2 TNFRSF14 SPRYD3 NDUFA12 CHST13 RPS6KC1 NPC2 PEX2 PDLIM4 ZBTB32 ZBTB17 ANPEP ADAM33 ANAPC15 CMTM6 ASCC3 ERGIC3 CTSH COMMD7 ALDH6A1 CCP110 HPS5 ERO1B DCUN1D3 SRP14 SPC24 PRUNE1

Column: 12864_2024_10083_MOESM1_ESM.pdf-341-ERLEC1
Genes (27): PREX2 DGKD USP46 SIRT6 IMPA1 TOP1MT RGS10 PLPP5 SRRM4 CARNMT1 DCLK2 OSTC DYNLL2 IFT54 CYB5A LSM5 MED12L SLITRK2 PPP1R13B RAB34 IPPK NOTUM ABRAXAS1 P3H4 KEAP1 CRELD1 COA8

Column: 12864_2024_10083_MOESM1_ESM.pdf-342-YTHDC2
Genes (30): HYCC2 MOB1A AMMECR1L OSBPL5 DHTKD1 STX2 BMPR1B PCCA CRISPLD1 DHX40 ASTN2 REV1 TGFB2 LRRC75B AKR7A2 MICALL2 CREB3L1 NLE1 ALG9 SNAPC4 FOXD1 NDUFC2 MYOM1 PRTFDC1 NTAQ1 IMP3 TRMT6 RGS12 MIS18A DIABLO

Column: 12864_2024_10083_MOESM1_ESM.pdf-343-TTC21B
Genes (30): ADGRA2 SSBP1 SDF4 TAOK3 TENT4B GLB1 BRCC3 JMY STX7 DYRK2 ALG8 TMEM106B ADPRS UNC5B CPPED1 TSPAN13 TIPE1 GRN CCDC92 SLC2A13 HGSNAT ZDHHC3 CLCN6 FAAH2 TOMM34 NCEH1 TRIM37 MTAP NCKIPSD LRRC45

Column: 12864_2024_10083_MOESM1_ESM.pdf-344-SLC15A4
Genes (31): SDHD TPRG1L MVD LDLRAP1 MRPL18 TBC1D31 CAST THBS4 MPP7 MVP ISLR2 UBE2E1 CYTH3 TMEM39A NUS1 ZNF346 DDAH1 ZNRF3 CNTN2 SWAP70 ARF6 PPFIBP2 SYVN1 CDK19 APEH CCDC59 MRPL57 RIOX2 POLR3D VPS33A PSMC3IP

Column: 12864_2024_10083_MOESM1_ESM.pdf-345-SPOCK2
Genes (29): UBAC1 SPATA20 COL24A1 AFMID LMTK2 MCCC2 PWWP2A FHIP1B TLCD1 BCLAF3 TMLHE CUEDC1 MSANTD2 NDUFB2 GPR161 CLCN7 MYSM1 SERPINF1 GPBP1 TBX2 SLC25A14 KAT5 PIGY SAR1B FRS2 B4GALT1 NINL CHUK CLK4

Column: 12864_2024_10083_MOESM1_ESM.pdf-346-REXO2
Genes (31): ZSWIM8 DPP7 CNPY3 PDHX MAT2B CPOX ZC3H12B CNKSR2 PRDM10 PBX3 RRS1 IFT140 DCP1A MSH4 SLC2A8 ERCC6L2 SLC35F5 ST7L ZNF710 PYGB ASB6 BLOC1S5 RAB11A APPL2 TMEM39B MGARP CDC25A CNKSR3 LNPK SNCAIP AFF2

Column: 12864_2024_10083_MOESM1_ESM.pdf-347-SNX7
Genes (31): UBQLN1 IP6K2 PAM B4GALT7 MYT1 TCAIM PAXIP1 TARBP1 RANBP10 ZDBF2 GPATCH1 PHLPP1 GPN3 SSU72 ELMOD2 PHF10 MLF1 PABPC4 ENG DOHH TMCO1 CNNM2 PIAS1 FCHO2 TRIP11 CUTC PTGES2 ACSF2 INIP DNAJC16 MRPL54

Column: 12864_2024_10083_MOESM1_ESM.pdf-348-EBAG9
Genes (29): EPAS1 SFXN2 MTMR14 AZI2 SNRPB2 DHODH GPRIN3 SYNPO RNF2 AKAP17A GAN LRRC8D NEUROD4 USP6NL S1PR3 PYGO2 HID1 CDAN1 LAMTOR1 AFF3 NIF3L1 GLIPR2 ACOT7 HECW2 TRAPPC11 GATB NSMAF MRPL1 PDE3A
